Paper: PMC13563815
Gene lists read by software from the paper's tables and supplementary files (Rummagene). Names were converted to human gene symbols, whatever the organism studied; row order is not kept.

Column: 12862_2026_2540_MOESM1_ESM.pdf-3-Unnamed_0
Genes (10): MT-CO1, MT-ND3, MT-ND4, MT-CO2, MT-CYB, MT-ATP8, MT-ATP6, MT-CO3, MT-ND1, MT-ND2
